Paper: PMC7708676
Source: Rummagene, which extracts columns of genes from supplementary tables. Genes are given as human symbols even where the study used another organism, and not in the table's order.

Column: v1.xml-Table_1-Gene
Genes (5): GAPDH MMP2 MMP9 RECK TIMP1
